Paper: PMC12582547
Gene lists read by software from the paper's tables and supplementary files (Rummagene). Names were converted to human gene symbols, whatever the organism studied; row order is not kept.

Column: Supplementaryfile1.pdf-0-Unnamed_1
Genes (8): ACSL1, ALB, GSN, GSS, KNG1, MRC2, TFPI, TTR

Column: Supplementaryfile1.pdf-1-Unnamed_1
Genes (8): C4A, C4BPA, CTSL, GLA, H2BC12, MPO, SLC3A2, VWF

Column: Supplementaryfile1.pdf-2-Unnamed_0
Genes (6): ACSL1, ATP6AP1, ENTPD5, GLA, GSS, MPO
